Paper: PMC3751083 (part 1 of 4)
Source: Rummagene, which extracts columns of genes from supplementary tables. Genes are given as human symbols even where the study used another organism, and not in the table's order.

Column: 1471-2164-14-497-S5.csv--cluster01
Caption: Additional files 1, 2, 3, **5**  Additional file 5Detailed SNP rs numbers and the associated gene symbols in each of the gene clusters (at the component pruning stage)  Click here for file
Genes (17): BMP3, BRWD1, CAP2, CEMIP, CNTN6, DEUP1, DNAH9, DZIP3, LOXHD1, LUZP2, NHLH1, PDE11A, PLAC1, PPP1R36, RCOR1, RIMS4, SFTPB

Column: 1471-2164-14-497-S5.csv--cluster02
Caption: Additional files 1, 2, 3, **5**  Additional file 5Detailed SNP rs numbers and the associated gene symbols in each of the gene clusters (at the component pruning stage)  Click here for file
Genes (9): AKAP12, CAMTA1, DPP6, GRIK2, MEPE, PGLYRP4, SPTLC2, STX11, TMTC1

Column: 1471-2164-14-497-S5.csv--cluster03
Caption: Additional files 1, 2, 3, **5**  Additional file 5Detailed SNP rs numbers and the associated gene symbols in each of the gene clusters (at the component pruning stage)  Click here for file
Genes (27): ABCA13, ADGRL3, ATP10A, DEFA4, DGKB, DIAPH2, DNAH8, GREM2, NINJ2, NRG1, PAK5, PDGFD, PHEX, PXDNL, RAX, RFC1, RTN4RL1, SGCD, SH2D4B, SLCO3A1, SMCO4, TCERG1L, TM7SF3, TMEM266, TMEM40, UBR2, WARS2

Column: 1471-2164-14-497-S5.csv--cluster04
Caption: Additional files 1, 2, 3, **5**  Additional file 5Detailed SNP rs numbers and the associated gene symbols in each of the gene clusters (at the component pruning stage)  Click here for file
Genes (25): ABTB2, AMZ1, CACNA1C, CEP112, CHN2, CLEC1B, CUL3, DDX4, DEUP1, ENPP3, FAM110B, HS3ST2, INPP4B, KCNC2, PTN, RAB3B, RELN, RYR3, SLC16A12, TEX264, TGFBR3, TREX1, USP9X, VEPH1, ZNF133

Column: 1471-2164-14-497-S5.csv--cluster05
Caption: Additional files 1, 2, 3, **5**  Additional file 5Detailed SNP rs numbers and the associated gene symbols in each of the gene clusters (at the component pruning stage)  Click here for file
Genes (18): CXCL13, FAM217A, FAT2, GDPD5, LHFPL6, LTBP1, MEPE, MID1, NAV3, PSD3, PTGS2, SBF2, SERPINA9, SERPINE2, SPRED1, TCF4, VAPB, ZNF423

Column: 1471-2164-14-497-S5.csv--cluster06
Caption: Additional files 1, 2, 3, **5**  Additional file 5Detailed SNP rs numbers and the associated gene symbols in each of the gene clusters (at the component pruning stage)  Click here for file
Genes (11): CACNA1C, CGREF1, DIP2C, GRIA4, MTERF4, NR4A3, PTK2, SLC16A2, SLC8A1, TRDN, ZIC1

Column: 1471-2164-14-497-S5.csv--cluster07
Caption: Additional files 1, 2, 3, **5**  Additional file 5Detailed SNP rs numbers and the associated gene symbols in each of the gene clusters (at the component pruning stage)  Click here for file
Genes (24): ANKRD11, ANKRD50, CACNA1C, CHD7, CYP4F3, DKK2, DNAH8, FBLN1, GALNTL5, KCNJ6, LAMA2, LRMDA, PMS1, PTPRM, RPS14, SAMD12, SEMA4D, SFXN1, SPOCK3, STK32B, TBPL2, TPH1, WDR54, ZNF496

Column: 1471-2164-14-497-S5.csv--cluster08
Caption: Additional files 1, 2, 3, **5**  Additional file 5Detailed SNP rs numbers and the associated gene symbols in each of the gene clusters (at the component pruning stage)  Click here for file
Genes (25): CNGB1, DNER, DUSP5, FAM3D, FBLN1, FCHO2, FOXP1, HCRTR2, HMGB4, KCNC2, LARGE1, MDGA1, MET, MYRFL, NRG3, PHGDH, PKIB, PLSCR2, ROBO2, SCOC, SMPX, SPATA46, STAB2, SYN3, VPS13C

Column: 1471-2164-14-497-S5.csv--cluster09
Caption: Additional files 1, 2, 3, **5**  Additional file 5Detailed SNP rs numbers and the associated gene symbols in each of the gene clusters (at the component pruning stage)  Click here for file
Genes (16): ANO1, AOAH, FHIT, GRIA3, HS6ST3, KHDRBS3, MOB3B, NOL4, OLFML3, PDE11A, PDE4D, SLC44A5, THRB, TMEFF2, USP31, ZFX

Column: 1471-2164-14-497-S5.csv--cluster10
Caption: Additional files 1, 2, 3, **5**  Additional file 5Detailed SNP rs numbers and the associated gene symbols in each of the gene clusters (at the component pruning stage)  Click here for file
Genes (16): APBB2, ARL15, CAPN9, CD109, CMAS, CNNM2, CRACR2A, ELAVL2, ETV1, FBLN1, JPH1, KCNK2, RGS12, RNASE9, SCD5, SLC24A3

Column: 1471-2164-14-497-S5.csv--cluster11
Caption: Additional files 1, 2, 3, **5**  Additional file 5Detailed SNP rs numbers and the associated gene symbols in each of the gene clusters (at the component pruning stage)  Click here for file
Genes (15): ARHGAP6, CSMD1, DNAH8, KCNIP4, ME3, NRP1, NRXN1, PCDH15, PRIMA1, SIPA1L2, SLCO1B3, SNRPF, SYNJ1, TATDN2, WWOX

Column: 1471-2164-14-497-S5.csv--cluster12
Caption: Additional files 1, 2, 3, **5**  Additional file 5Detailed SNP rs numbers and the associated gene symbols in each of the gene clusters (at the component pruning stage)  Click here for file
Genes (15): ADGRL3, ANK3, AUTS2, CCDC73, CPE, DCC, GABRA5, GRIN2B, GZMA, NOL4L, NRG1, PAPPA2, SBF2, TBC1D1, VSTM4

Column: 1471-2164-14-497-S5.csv--cluster13
Caption: Additional files 1, 2, 3, **5**  Additional file 5Detailed SNP rs numbers and the associated gene symbols in each of the gene clusters (at the component pruning stage)  Click here for file
Genes (18): ADARB1, ADGRF5, C5, CDH13, CNTN5, DLEU7, GRID2, GRIK1, KCNJ6, MBNL1, OSMR, RAD18, ROBO2, SDK1, TMPO, TRIP10, VSIG1, ZNF142

Column: 1471-2164-14-497-S5.csv--cluster14
Caption: Additional files 1, 2, 3, **5**  Additional file 5Detailed SNP rs numbers and the associated gene symbols in each of the gene clusters (at the component pruning stage)  Click here for file
Genes (19): CACNA1C, CIDEA, CNTN6, DLG1, FAT4, FRMD3, GPC6, GRID2, HS3ST4, ITGA9, KCNMA1, LRRN1, NDUFA12, PDE11A, PRR7, PXDC1, SLC22A7, TNIK, WWOX

Column: 1471-2164-14-497-S3.xls-gene_cluster_2-Unnamed_2; 1471-2164-14-497-S3.xls-gene_cluster_2-Unnamed_6
Caption: the cluster-selection stage, we applied the stringent criteria and obtained 264 gene pairs in **3**  Additional file 3Detailed SNP rs numbers and the associated gene symbols in the gene clusters (at the cluster selection stage)  Click here for file
Genes (1528): AADAT, AASDH, ABAT, ABCA12, ABCB1, ABCB11, ABCB4, ABCB5, ABCG1, ABI3BP, ABLIM1, ACADM, ACBD6, ACO1, ACOT9, ACTL8, ACVR2B, ADAD1, ADAM10, ADAM12, ADAM23, ADAMTS17, ADAMTS18, ADAMTS9, ADAMTSL1, ADARB2, ADAT2, ADCK1, ADCY9, ADCYAP1R1, ADGRB3, ADGRF3, ADGRG4, ADGRG5, ADGRV1, ADH1C, ADH4, ADH6, ADIPOR2, ADRB2, AFAP1L2, AFG1L, AGAP1, AGFG1, AGR2, AGXT2, AJAP1, AK8, AK9, AKAP13, AKAP6, AKR1C3, ALDH1A2, ALDH9A1, ALG14, ALK, ALOX12B, ALPK2, ALS2, ALX3, AMPD3, AMZ1, AMZ2, ANGPT4, ANGPTL5, ANK2, ANK3, ANKMY1, ANKS1A, ANO3, ANO4, ANOS1, ANTXR1, AOAH, AOPEP, AP1M1, AP3S2, APAF1, APBA1, APBB1IP, APBB2, APOB, APP, ARAP1, ARAP3, ARFGAP3, ARFGEF2, ARHGAP12, ARHGAP18, ARHGAP26, ARHGAP31, ARHGEF10, ARHGEF3, ARHGEF7, ARID5A, ARK2C, ARL15, ARL5B, ARMC1, ARMCX4, ARPP21, ARSL, ASAP2, ASB10, ASB11, ASB5, ASCC3, ASIC2, ASPH, ASTN2, ATE1, ATF7IP, ATG10, ATG3, ATG4C, ATG5, ATP10D, ATP1A1, ATP2B4, ATP7B, ATPAF1, ATXN1, ATXN10, ATXN2L, AUH, AXDND1, B4GALT6, BAALC, BACE2, BAIAP2L1, BANF2, BARD1, BBS9, BCAS3, BEND6, BFSP1, BFSP2, BICD1, BMAL2, BMPER, BMPR1A, BNC2, BORCS5, BPI, BRD7, BRD8, BRPF3, BRS3, BSND, BTBD1, C10orf90, C11orf24, C12orf42, C1QB, C1QTNF3, C1QTNF7, C1orf94, C20orf96, C21orf91, C2CD2, C5orf15, C6orf89, C8A, CA10, CA5A, CACNA1B, CACNA1D, CACNA1E, CACNA2D1, CACNB2, CACNB4, CACNG3, CADPS2, CALCOCO2, CALHM2, CAMK1D, CAMK2A, CAMK2D, CAMKK2, CAMTA1, CAND1, CAPN10, CAPN13, CAPN2, CAPSL, CAPZA2, CARD14, CASKIN2, CASQ2, CATSPERB, CBLL1, CBY2, CC2D2B, CCBE1, CCDC13, CCDC171, CCDC172, CCDC198, CCDC25, CCDC3, CCDC38, CCDC42, CCDC60, CCDC7, CCDC70, CCDC83, CCDC86, CCDC91, CCK, CCKBR, CCNY, CCP110, CCR9, CD163L1, CD200R1, CD274, CD33, CD34, CD44, CD48, CD58, CD74, CDC25B, CDC42BPA, CDC42EP4, CDCP1, CDH13, CDH17, CDH23, CDH8, CDIN1, CDK15, CDK19, CDK2AP1, CDKAL1, CDYL, CEBPG, CEMIP, CEP128, CEP170, CEP192, CEP20, CERKL, CERS6, CETN1, CETN2, CFAP298, CFAP46, CFAP61, CFH, CGA, CGNL1, CHD7, CHI3L2, CHIT1, CHORDC1, CHRM2, CHRM3, CHRNA10, CHRNA9, CHRNG, CHST7, CKAP2L, CLASP2, CLCA1, CLDN17, CLEC12A, CLEC1A, CLEC2A, CLEC3B, CLEC4M, CLGN, CLIC5, CLMN, CLMP, CLP1, CLRN1, CLSTN2, CLYBL, CMIP, CNDP1, CNGA3, CNGA4, CNGB1, CNN3, CNOT9, CNTN1, CNTN3, CNTN4, CNTN5, CNTN6, CNTNAP2, CNTNAP5, COASY, COG6, COL11A1, COL13A1, COL22A1, COL24A1, COL3A1, COL4A1, COL5A1, COL6A3, COMMD9, COQ8A, CORO1C, COX11, CPD, CPE, CPM, CPNE4, CPNE5, CPNE8, CPVL, CRCP, CREB3L2, CREB5, CRHR1, CRIM1, CRISPLD2, CRNN, CRYGB, CRYL1, CSGALNACT2, CSMD1, CSMD3, CSRNP3, CSRP3, CTBP2, CTDSP1, CTIF, CTNND2, CUBN, CUL4A, CUX1, CUX2, CYB5A, CYP2U1, CYP4F12, CYP4F3, CYP8B1, CYRIA, CYYR1, DAB1, DACH2, DAO, DAOA, DAPK1, DAPK2, DARS2, DCANP1, DCC, DCP1A, DCT, DCUN1D1, DDIT4L, DDX56, DEFA6, DENND2B, DENND3, DGCR2, DGKB, DGKI, DIAPH1, DICER1, DISC1, DLG2, DLGAP1, DMD, DNAAF11, DNAH11, DNAJC1, DNAJC13, DNAJC15, DNAJC5, DNER, DNM1, DOCK1, DOCK2, DOCK3, DOCK4, DOCK9, DOT1L, DPF3, DPH3, DPP6, DPYD, DPYSL2, DRP2, DSCAM, DSCC1, DSG1, DSG4, DST, DTNA, DYM, DYNC1I1, DYSF, DZIP1L, EBF1, EBP, ECHDC3, ECRG4, EDARADD, EDEM1, EDIL3, EFCAB14, EFEMP1, EFHC2, EFHD1, EFNB1, EGFL6, EGFR, EHBP1, EHD3, EIF2AK1, EIF4E, ELAPOR2, ELF3, ELF5, ELK3, ELMO1, ELOVL4, ELP3, EML1, EML5, ENOSF1, ENOX1, ENPP6, ENSA, EOGT, EPAS1, EPC2, EPG5, EPHA5, EPHB2, EPHB3, EPS8L3, ERBB4, ERG, ERGIC1, ERI1, ERICH1, ERO1B, ESRRG, ETS2, ETV6, EVC, EVC2, EXOG, EXOSC3, EXOSC7, EXT1, EXT2, EYA1, EYA2, EYA3, EYA4, F5, FABP7, FAIM2, FAM120B, FAM167A, FAM184A, FAM194C, FAM234B, FAM3D, FAM43B, FAM9C, FARP1, FAS, FAT2, FBLN2, FBN1, FBXL17, FBXL4, FBXO16, FCRLA, FEZ2, FGF12, FGF13, FGF14, FHIT, FHL5, FIG4, FIRRM, FKBP14, FLG, FLG2, FLRT2, FLT3, FMNL2, FMR1, FN1, FNDC1, FOCAD, FRA10AC1, FRAS1, FREM1, FRMD3, FRMD4A, FRMPD4, FSHR, FSTL5, FUT9, FXYD5, FYB1, FYN, G6PC1, GAB1, GABBR2, GABRB1, GABRB2, GABRB3, GADD45G, GALM, GALNT1, GALNT14, GALNT15, GALNT17, GALNT18, GALNT2, GARIN6, GAS2, GATAD2B, GATB, GBP2, GBP4, GBP7, GCN1, GDE1, GFRAL, GHITM, GIP, GJA5, GKAP1, GKN1, GLDC, GLI3, GLRA3, GLRX, GMCL2, GMDS, GNA11, GNAI1, GNAT2, GNS, GOLGA7, GOPC, GPAT3, GPATCH2, GPATCH2L, GPC5, GPD2, GPM6A, GPR155, GPR158, GPR161, GPR6, GPR68, GPR78, GRAMD1A, GRAMD2B, GRB10, GRHL1, GRHL2, GRIA1, GRIA3, GRID1, GRID2, GRIK1, GRIK2, GRIK4, GRIN2A, GRK5, GRM3, GRM4, GRM7, GRM8, GRWD1, GTF2E1, GTF3C6, GTPBP4, GUCY1A2, GUCY2C, GUCY2F, H1-1, H2BC12L, HABP2, HACL2, HADHA, HCRTR2, HDAC11, HDAC9, HDDC2, HDHD2, HECW1, HELB, HERC3, HERPUD2, HEY1, HHAT, HIP1, HK2, HLA-DQA1, HLA-F, HMBS, HMCN1, HNRNPUL1, HPCAL1, HPD, HRNR, HS3ST3A1, HS3ST4, HS3ST5, HS6ST2, HSCB, HSD17B12, HSD17B2, HSF2BP, HSP90B1, HSPA8, HTR4, IBA57, ID4, IDNK, IFNB1, IFNW1, IFT74, IFT88, IGFBP7, IGSF8, IL17B, IL17D, IL1RAP, IL1RAPL1, IL20RA, IL21, IL25, IL5, IMPA1, INCENP, INKA2, INSM1, INSM2, INTS10, INTS6, IP6K3, IQGAP2, IRAK3, IRF4, ISX, ITGA9, ITGB1, ITGB3, ITIH5, ITPR1, ITPR2, ITSN1, JAKMIP1, JAKMIP2, JARID2, JPH1, JPH2, JPH3, KALRN, KAT2B, KAT7, KAZALD1, KCNAB1, KCNB2, KCNC2, KCND3, KCNH5, KCNIP1, KCNJ3, KCNJ6, KCNK10, KCNK12, KCNK16, KCNK2, KCNK9, KCNMA1, KCNMB2, KCNN4, KCNQ2, KCNQ3, KCNQ5, KCNS3, KCNT2, KCTD14, KCTD7, KDM4A, KDM4C, KDM4D, KIAA0319, KIF13B, KIF16B, KIF5B, KIRREL3, KLF10, KLF12, KLHL1, KLHL11, KLHL2, KLK13, KNG1, KRT18, KRT25, KRT85, KRTAP1-5, KRTAP10-9, KRTAP12-1, LAMA2, LANCL1, LAP3, LBP, LCA5, LCE3A, LCORL, LCP1, LDB2, LDHAL6A, LDLRAD3, LDLRAD4, LECT2, LENG8, LGALS9, LGMN, LHFPL3, LHX4, LIG1, LINGO2, LIPA, LIPI, LIX1, LLGL2, LMO2, LMOD1, LNX1, LPP, LRBA, LRFN2, LRFN5, LRMDA, LRP1B, LRRC18, LRRC2, LRRC52, LRRC75A, LRRN1, LRRTM3, LTAP1, LTO1, LUZP2, LYRM4, LYST, LZTFL1, MAB21L2, MACF1, MACROD2, MAD1L1, MAGEB10, MAGEB18, MAGEB4, MAGI1, MAGI2, MAMDC2, MAML2, MAML3, MAN1C1, MANF, MAOA, MAP1B, MAP2K6, MAPK4, MARCHF10, MAST1, MAT2B, MATN1, MBL2, MBP, MCCC1, MCM8, MCTP1, MDFI, ME3, MED17, MED28, MEGF11, MEIS2, MEPE, METTL4, MFSD1, MGAT5, MGAT5B, MGME1, MGMT, MGST3, MINDY2, MIPEP, MLKL, MLLT3, MLN, MMD2, MMP13, MMP16, MOBP, MOV10L1, MOXD1, MPDZ, MPPE1, MRPL15, MRPL9, MRPS18C, MSI2, MSMO1, MSR1, MSRA, MTA3, MTCL3, MTMR1, MTMR3, MTSS1, MTUS1, MUC16, MUC17, MVB12B, MXI1, MYBL2, MYBPH, MYH11, MYLK, MYO16, MYO1G, MYO3A, MYO3B, MYOF, MYOM2, MYRIP, MYT1L, NAALAD2, NALCN, NAP1L5, NARS2, NAT2, NAV1, NAV2, NAV3, NBEA, NCALD, NCAM1, NCAM2, NCAPG2, NCKAP1L, NDC80, NEDD4L, NEK7, NETO1, NEURL1, NEUROD1, NEUROG3, NFASC, NFATC1, NFATC2, NFIA, NFKBIZ, NGF, NHLRC2, NIBAN1, NIBAN2, NIN, NINJ2, NKAIN3, NKG7, NKX2-1, NLGN1, NLGN4X, NLRP9, NMRK1, NMT1, NOL4, NOM1, NPAS2, NPAS3, NR3C2, NREP, NRG1, NRXN3, NSDHL, NSUN4, NT5DC3, NTN1, NTRK3, NUDCD1, NUDT21, NUP210L, NUP98, NUTM1, NYX, OBSCN, OCA2, ODC1, OLIG2, OLIG3, OMA1, OPCML, OPHN1, OPRD1, OPRM1, OR11H4, OR13C5, OR2L13, OR4A5, OR4L1, OR51G2, OR51L1, OR52E6, OR5AU1, OR5P3, OR6K3, ORC5, OSTF1, OTOA, OTUD7A, P2RX7, P3H2, PACSIN2, PALM2AKAP2, PAMR1, PANK1, PARD3B, PARVB, PASK, PATJ, PAX3, PAX5, PBX1, PCDH17, PCDH19, PCDH7, PCDH9, PCGF2, PCGF5, PCNX4, PCSK2, PCSK5, PCSK6, PCSK9, PDCD11, PDCD1LG2, PDE10A, PDE11A, PDE1A, PDE1C, PDE4B, PDE4D, PDE4DIP, PDE7A, PDE7B, PDE9A, PDGFC, PDGFD, PDK2, PDK3, PDSS1, PDXK, PDZD2, PDZK1IP1, PEPD, PER2, PEX5L, PFKP, PFN4, PGLYRP4, PGM2, PGS1, PHACTR1, PHC2, PICALM, PIEZO2, PIGA, PIK3AP1, PIK3R5, PIMREG, PINX1, PIP5K1B, PIR, PISD, PIWIL3, PKD1L2, PKN1, PKP1, PLAC1, PLAGL1, PLCB1, PLCE1, PLCXD2, PLD1, PLD5, PLEC, PLEKHA1, PLEKHA8, PLEKHB1, PLEKHB2, PLPP6, PLXNC1, PLXND1, PML, PNLDC1, POLD3, POLR3B, PON2, PON3, POP1, POPDC2, POU2F3, POU6F2, PPAT, PPFIA4, PPFIBP1, PPFIBP2, PPP1R16B, PPP2R5E, PPP3R1, PRDM16, PRDX4, PRICKLE1, PRKAG2, PRKCA, PRKCE, PRKCH, PRKD1, PRKG1, PRKN, PRLR, PROSER2, PROZ, PRPS2, PRR5, PRRT1, PRUNE2, PSD3, PSEN1, PSMB7, PSMD12, PSTPIP1, PTCHD1, PTHLH, PTN, PTPN14, PTPN2, PTPN5, PTPRA, PTPRB, PTPRD, PTPRE, PTPRF, PTPRG, PTPRN2, PTPRR, PTPRT, PVALB, PYHIN1, QSOX1, RAB11FIP4, RAB22A, RAB27B, RAB38, RAB3C, RAB3GAP2, RABGAP1L, RAD51B, RAD54L2, RAI1, RAI14, RALB, RALGAPA1, RALGAPA2, RAMP1, RANBP9, RAP1GAP2, RAPGEF4, RASGEF1A, RASGRF1, RASSF7, RASSF8, RBFOX1, RBM12B, RBM3, RBM38, RBMS3, RCAN1, RCSD1, RELT, RERG, RET, RFTN1, RGS16, RGS17, RGS7, RHCG, RIC3, RIGI, RIMBP2, RIMKLA, RIMS2, RIPOR2, RNF111, RNF130, RNF141, RNF144A, RNF150, RNF185, RNF216, RNF220, RNGTT, ROBO2, ROBO4, ROR1, RORA, RPA3, RPF2, RPLP0, RPS10, RPS6KA2, RPTOR, RRP1B, RSU1, RTBDN, RUNX1, RUNX2, RUSC2, RYR2, RYR3, SACK1D, SAMD12, SAMSN1, SAP18, SAR1A, SASH1, SAXO1, SBF2, SBNO1, SCAMP4, SCAMP5, SCARA3, SCGB3A2, SCHIP1, SCML4, SCN1A, SCN2B, SCNN1B, SCRN1, SCRN3, SCUBE1, SCUBE2, SDC2, SDCCAG8, SDK1, SDK2, SEH1L, SELENOT, SEMA3A, SEMA3C, SEMA4B, SEMA4D, SENP1, SERP1, SERPINA6, SERPINA9, SERPINC1, SERPING1, SETBP1, SEZ6L, SF3A1, SF3A3, SFI1, SFMBT2, SFRP1, SGCD, SGCZ, SGIP1, SGMS1, SGSM1, SGSM2, SH2D1B, SH2D3C, SH3BGRL, SH3BP5, SH3D19, SH3GL2, SHROOM3, SIGLEC8, SIM1, SIPA1L3, SIRPB2, SKA3, SKAP1, SLC10A5, SLC15A1, SLC16A9, SLC18A2, SLC1A1, SLC1A4, SLC24A2, SLC25A1, SLC25A21, SLC26A3, SLC26A4, SLC26A8, SLC27A2, SLC2A13, SLC2A9, SLC35F3, SLC4A4, SLC5A9, SLC60A1, SLC6A11, SLC6A20, SLC6A6, SLC7A2, SLC8A1, SLC9A7, SLCO1A2, SLCO1B3-SLCO1B7, SLCO3A1, SLCO4A1, SLF1, SLF2, SLIT2, SLIT3, SLITRK4, SLX4IP, SMAD1, SMOC1, SMOC2, SMPD1, SMR3A, SMYD3, SNCAIP, SNF8, SNN, SNRNP48, SNRPB2, SNX2, SOCS5, SORBS1, SORBS2, SORCS1, SORCS2, SORCS3, SOX21, SOX5, SP110, SPAG16, SPANXN2, SPART, SPATA17, SPATA31E1, SPOCK1, SPON1, SPPL3, SPRYD3, SPTA1, SPTLC2, SPTLC3, SQOR, SRBD1, SREBF2, SRRM4, SRSF4, SSH2, ST6GAL2, ST6GALNAC3, ST8SIA5, STAB2, STAM, STARD13, STC1, STK31, STK35, STK36, STOX2, STRIP1, STX11, STX2, STXBP5, SUCLG2, SUFU, SUGCT, SULF1, SULF2, SUPV3L1, SURF1, SUSD1, SV2C, SVIL, SYDE1, SYN3, SYNE1, SYNJ2, SYT2, TAAR2, TACC2, TACR1, TAF11, TAF2, TAF4, TAFA1, TAFA2, TAFA4, TAFA5, TARBP1, TBCEL, TBL1X, TBX15, TBXAS1, TCAIM, TCEA1, TCEAL4, TCEAL5, TCERG1L, TCF20, TCF7L2, TCP1, TCP11L2, TEAD3, TECTA, TEDDM1, TENT5C, TEP1, TEX11, TG, TGFA, TGFBR1, TGFBR2, TGM2, TGM4, THBS4, TIGIT, TIMMDC1, TIPE3, TJP1, TKTL1, TLE1, TLE4, TLL1, TLL2, TLR3, TMC1, TMED3, TMEM106B, TMEM132B, TMEM132D, TMEM164, TMEM26, TMEM40, TMEM67, TMEM71, TMEM94, TMF1, TMPO, TMPRSS11A, TMPRSS15, TMTC1, TNFRSF11A, TNFRSF13B, TNIK, TNK2, TNKS, TNS1, TOP1, TOPORS, TP53BP2, TPD52L1, TPK1, TPM3, TPST1, TPST2, TRAF3IP2, TRAM2, TRAPPC10, TRAPPC3, TRAPPC9, TRDN, TREML4, TRIM21, TRIM41, TRIM48, TRIM67, TRIM9, TRMT1L, TRMT2B, TRO, TRPC4, TRPC7, TRPM1, TRPM3, TSG101, TSHZ2, TSKU, TSPAN15, TSPAN5, TSPEAR, TTC13, TTC39B, TTC4, TTC5, TTC6, TTC7B, TTLL6, TTYH2, TULP4, TUSC1, TUSC3, TWIST1, TXNDC11, TYRP1, UAP1, UBA3, UBA6, UBAP2L, UBASH3B, UBE2L6, UBE2Z, UBL3, UBN1, UBQLN1, UCHL3, UCK2, UEVLD, UGT1A1, UGT1A8, UGT1A9, UGT2A3, UGT2B4, UGT3A1, UHMK1, UNC5C, UNC93A, USH1C, USP25, USP29, USP34, USP37, USP49, USP7, UST, UVSSA, VANGL1, VAPA, VAPB, VAV2, VAV3, VDAC2, VDR, VIL1, VIP, VPS26A, VPS26C, VSTM4, VTCN1, VWA5A, WDFY4, WDR1, WDR13, WDR59, WDR62, WDR72, WEE1, WFDC1, WNT11, WWOX, WWTR1, XCR1, XKR4, XPO1, XPO4, XPR1, XYLB, XYLT1, YAF2, YTHDC2, ZBP1, ZBTB16, ZBTB20, ZBTB37, ZCRB1, ZDHHC14, ZDHHC21, ZDHHC3, ZDHHC6, ZFAND6, ZFHX3, ZFPM2, ZFX, ZIM3, ZKSCAN7, ZMIZ1, ZMYND12, ZNF117, ZNF134, ZNF181, ZNF20, ZNF214, ZNF229, ZNF268, ZNF280D, ZNF302, ZNF304, ZNF333, ZNF343, ZNF398, ZNF425, ZNF43, ZNF449, ZNF530, ZNF599, ZNF608, ZNF609, ZNF639, ZNF670, ZNF75A, ZNF81, ZNRF1, ZPBP2, ZRSR2

Column: 1471-2164-14-497-S3.xls-gene_cluster_3-Unnamed_2; 1471-2164-14-497-S3.xls-gene_cluster_3-Unnamed_6
Genes (1429): A1CF, ABCA13, ABCB1, ABCC1, ABCC4, ABCC9, ABCF3, ABCG1, ABHD17A, ABI3BP, ABLIM1, ABTB2, ABTB3, ACAD11, ACADL, ACO1, ACOX3, ACOXL, ACSBG1, ACSL1, ACSL3, ACSL5, ACTL7A, ACTL8, ACTN2, ACTN3, ACTR5, ADAM12, ADAM2, ADAM23, ADAMTS16, ADAMTS18, ADARB2, ADCK1, ADCY2, ADCY3, ADCY8, ADD3, ADGRB3, ADGRD1, ADGRD2, ADGRL2, ADGRL3, ADK, ADORA2A, AFF3, AGAP1, AGBL2, AGPAT4, AGTR2, AHCTF1, AHSP, AJAP1, AK4, AK5, AK8, AKAP1, AKAP11, AKAP13, AKAP9, AKR1E2, AKR7A3, ALDH6A1, ALK, ALMS1, ALOX5, ALOX5AP, ALPK2, ALX4, AMIGO3, AMPH, ANGPT1, ANK2, ANK3, ANKRD11, ANKRD28, ANKRD35, ANKS1A, ANKS1B, ANLN, ANO1, ANO2, ANO3, ANXA13, ANXA6, AP3M1, AP3S1, APOB, APPL2, ARFGEF3, ARFIP1, ARHGAP10, ARHGAP15, ARHGAP18, ARHGAP22, ARHGAP24, ARHGAP25, ARHGAP26, ARHGAP27, ARHGAP31, ARHGAP35, ARID2, ARMC3, ARMC9, ARNT2, ARPP21, ARSB, ASAP1, ASCL2, ASIC2, ASRGL1, ASTN2, ATP10A, ATP13A4, ATP2B4, ATP5PO, ATP8B4, ATPAF1, ATRNL1, AVEN, BACH2, BARD1, BBS9, BCAS2, BCL11B, BCL2, BCL2L14, BDKRB2, BFSP1, BHLHE40, BHMT, BHMT2, BIN1, BLM, BMAL2, BMP7, BMPER, BMPR1B, BNC2, BPIFA3, BRCA2, BSND, BTBD3, BTBD9, BTD, BTG4, BTN3A3, BTNL9, BTRC, C10orf90, C12orf43, C1QL3, C1orf141, C1orf87, C1orf94, C4BPB, C6orf89, C7, CA10, CA6, CABS1, CACNA1A, CACNA1C, CACNA1D, CACNA1E, CACNA1S, CACNA2D3, CACNB2, CACNG5, CADM1, CADPS, CALD1, CALN1, CAMK1D, CAMK2A, CAMK4, CAMTA1, CAPN10, CAPN7, CARMIL1, CARS1, CASQ1, CASR, CAT, CBS, CCDC17, CCDC170, CCDC198, CCDC60, CCDC89, CCDC93, CCL7, CCM2, CCN4, CCN5, CCND2, CCP110, CD164, CD207, CD28, CD9, CDC42BPA, CDCA7L, CDH1, CDH10, CDH11, CDH13, CDH18, CDH3, CDH4, CDH8, CDIN1, CDK14, CDK7, CDK8, CDKAL1, CDYL2, CELF2, CEMIP, CENPM, CEP152, CEP162, CEP164, CERS6, CFAP100, CFB, CFL1, CGNL1, CHAT, CHGB, CHL1, CHRNA7, CHST11, CHST8, CHST9, CIDEA, CIITA, CIPC, CLCA1, CLCA2, CLEC16A, CLEC4E, CLINT1, CLNK, CLSTN2, CLYBL, CMIP, CMKLR1, CNBD1, CNNM1, CNOT8, CNTFR, CNTN4, CNTN5, CNTNAP2, COA4, COBL, COG3, COG6, COL13A1, COL18A1, COL21A1, COL22A1, COL23A1, COL27A1, COL4A1, COL4A2, COL4A4, COXFA4L3, CPAMD8, CPAP, CPD, CPNE5, CPNE8, CPQ, CPVL, CREB3L2, CREB5, CSGALNACT1, CSMD1, CSMD2, CSMD3, CSNK1A1L, CSNK1G3, CSRNP3, CTBP2, CTNNA2, CTNNA3, CTNND2, CTSF, CUBN, CUL5, CXCL1, CXCL14, CYB5R3, CYBA, CYP11A1, CYP11B2, CYP2R1, CYP2W1, CYP4V2, CYP7B1, CYYR1, DAAM2, DAB1, DAB2, DACH2, DAPK1, DBI, DCAF17, DCC, DCLK1, DDAH1, DDX10, DDX18, DDX19A, DDX31, DEFA4, DEFA6, DEFB113, DEFB114, DEFB115, DEFB116, DEFB121, DENND1A, DENND1B, DENND2A, DERA, DET1, DEXI, DGKB, DGKG, DGKH, DGKI, DGKK, DHRS7, DHX15, DHX29, DIAPH2, DIAPH3, DIMT1, DISC1, DKK2, DLC1, DLEU7, DLG2, DMD, DMGDH, DNAAF11, DNAH8, DNAH9, DNAJC13, DNAJC24, DNAJC3, DNALI1, DNER, DNTT, DOCK1, DOCK2, DOCK4, DOK5, DOT1L, DPEP2, DPF3, DPP6, DPP9, DPT, DPYD, DSCAM, DSCAML1, DSG3, DUS2, DYNC2LI1, DYNLT5, DYSF, EBPL, ECRG4, ECT2, EDEM2, EDIL3, EDN3, EFCAB14, EFEMP1, EFNA5, EHD3, EHMT1, EIF5B, ELAVL2, ELF1, ELMO1, ELMOD1, ELOVL6, ENPP1, ENPP2, ENTPD4, ENY2, EPB41L1, EPB41L2, EPHA3, EPHA4, EPHB6, ERBB4, ERC1, ERC2, ERG28, ERICH1, ERMP1, ESRP2, ESRRG, ETAA1, ETFA, ETS1, ETV6, EVC, EXT2, EYA2, F13A1, FAAH, FABP2, FADD, FAM110B, FAM111B, FAM13A, FAM167A, FAM171A1, FAM180A, FAM217A, FAM3B, FANCC, FARP2, FARS2, FAT4, FBP2, FBXO31, FBXO39, FBXW8, FCRL6, FCRLA, FCRLB, FERMT1, FGD2, FGF1, FGF12, FGF14, FGF23, FGFR1OP2, FHIP2B, FHIT, FHOD3, FILIP1, FLRT1, FLRT2, FLT3, FLVCR1, FLYWCH1, FOCAD, FOXI1, FREM1, FRMD4A, FRMPD2, FRMPD4, FRY, FSTL4, FSTL5, FTCD, G2E3, GABBR1, GABBR2, GABRB1, GABRQ, GAD1, GALNT10, GALNT17, GALNT18, GAREM1, GARIN3, GAS2L3, GAS7, GASK1B, GBP3, GBP7, GDE1, GDF10, GDF3, GEMIN5, GFPT2, GFRA1, GIGYF2, GJA5, GJD2, GLCCI1, GLCE, GLIS1, GLRX5, GML, GMPPB, GNA14, GNG12, GNPTAB, GOLPH3, GPATCH2, GPC5, GPC6, GPM6A, GPR153, GPR158, GPR17, GPR39, GPR65, GREM2, GRHL2, GRHL3, GRIA3, GRID1, GRIK1, GRIK3, GRIK4, GRIN2A, GRK5, GRM1, GRM4, GRM7, GSDMC, GSN, GTF2B, GUCA1A, GUCY1A2, GZMA, H2BC11, H6PD, HAL, HAO1, HBS1L, HCLS1, HDAC11, HDAC4, HDAC7, HELB, HEXB, HGD, HHAT, HHLA2, HIP1, HK2, HLA-DOA, HLCS, HMGN3, HNF1A, HNF4G, HOMER2, HOOK1, HPCAL1, HPS3, HPSE2, HRNR, HS6ST3, HSDL1, HTR1B, HTR3B, HTR3D, HTRA1, HUNK, HYCC1, IER3IP1, IER5L, IFFO1, IFI30, IGDCC4, IGF1R, IGFBP3, IGSF21, IL12RB2, IL16, IL18R1, IL1R2, IL1RAP, IL1RAPL1, IL21, IL23R, IL36G, IL4R, IL7R, ILDR1, IMPG1, INIP, INSIG2, INSR, INTS9, IQGAP2, IRAK4, IRF2, IRF8, ITGA1, ITGA11, ITGA3, ITGA9, ITGB6, ITIH5, ITPR1, ITPR2, JAKMIP2, JARID2, JAZF1, JKAMP, JPH2, JUN, KANK1, KATNAL1, KATNAL2, KAZALD1, KCNA10, KCNAB2, KCNB1, KCNE3, KCNF1, KCNG1, KCNH1, KCNH5, KCNH8, KCNIP1, KCNIP4, KCNJ13, KCNJ6, KCNK1, KCNK12, KCNK13, KCNMA1, KCNMB1, KCNMB2, KCNN2, KCNQ3, KCNQ4, KCTD1, KCTD10, KDM5B, KDR, KIAA1586, KIDINS220, KIRREL1, KIRREL3, KISS1, KLF16, KLF3, KLHL1, KLHL5, KLHL7, KLK2, KLKB1, KNG1, KRT23, KRTAP26-1, L3MBTL4, LAMA1, LAMB3, LAMC1, LAMC2, LAMP2, LAMTOR5, LAPTM4B, LARGE1, LCP1, LDB2, LDLRAD1, LDLRAD3, LGI1, LGR4, LHFPL3, LHPP, LHX4, LIG1, LIN52, LIN7C, LIX1, LMO2, LNPEP, LOXHD1, LPL, LPP, LRCH3, LRFN2, LRP1B, LRP2, LRRC27, LRRC8B, LRRC8D, LRRN1, LRRN2, LTBP1, LTBP4, LY6G5B, LY96, LYG2, LYPLAL1, LYRM4, LYSMD2, MACROD2, MAGI1, MAGI2, MAGI3, MALT1, MAML2, MAML3, MAN2A1, MAN2B2, MAP2K6, MAP3K5, MAP7, MAPK8, MAPRE3, MARCHF3, MARCO, MATN1, MBP, MC2R, MC4R, MCCC2, MCHR2, MCTP1, MDH2, ME3, MECOM, MED7, MEGF10, MEIS1, METTL5, MGAT5B, MGMT, MIER1, MIPEP, MKX, MLLT3, MME, MMP16, MND1, MNS1, MORC1, MPIG6B, MPPED2, MRGPRX1, MROH7, MRPL22, MRPL4, MSC, MSH4, MSI2, MSRA, MTAP, MTCL1, MTHFD1L, MTMR14, MTMR7, MTR, MTREX, MTRF1, MTSS1, MTUS1, MTUS2, MUC15, MUCL1, MVB12B, MVK, MX1, MYBPC1, MYDGF, MYH11, MYH14, MYH7B, MYH9, MYLK, MYO16, MYO18B, MYO1G, MYO3A, MYO3B, MYOM3, MYRIP, MYT1, MYT1L, N4BP2, NAA35, NAALADL2, NASP, NAV2, NAV3, NBEA, NBPF3, NCAM1, NCAM2, NCKAP1, NCOA3, NCOR2, NCSTN, NDUFA10, NEGR1, NELFCD, NELL1, NELL2, NET1, NEURL2, NFAT5, NFATC3, NFE2L1, NFE2L2, NFIA, NFKB1, NHEJ1, NIBAN1, NIN, NIT2, NKTR, NLGN1, NLRP10, NLRP11, NLRP13, NLRP5, NME3, NMT2, NMU, NMUR2, NOL4, NOS1, NOS1AP, NOS2, NOX3, NPAS3, NR3C2, NRCAM, NRG1, NRG3, NRP1, NRXN1, NRXN3, NSMAF, NTNG1, NTRK3, NUAK1, NUBPL, NXPH1, OLFM3, OMA1, OPCML, OPHN1, OPRK1, OPRM1, OR10T2, OR13C3, OR13C4, OR13F1, OR1L8, OR2AE1, OR2L13, OR2L2, OR3A1, OR3A2, OR4C12, OR4C13, OR4D6, OR51Q1, OR52N4, OR5AC2, OR5L1, OR5M3, OR5M8, OR5M9, OR6B2, ORC5, OSBPL11, OSBPL6, OSGEP, OXA1L, P3H2, PACC1, PACRG, PAH, PAK5, PALD1, PALLD, PALM2AKAP2, PAMR1, PARD3, PARD3B, PARVG, PAX3, PAX9, PBX1, PCBP1, PCDH15, PCK1, PCMTD1, PCNX2, PCP4, PCSK5, PCSK6, PDE4D, PDE6C, PDE6H, PDGFD, PDIA6, PDK3, PDSS1, PDSS2, PDZD2, PDZRN3, PDZRN4, PEBP4, PER3, PEX1, PEX19, PEX26, PFDN1, PFDN2, PGLYRP4, PHACTR3, PHEX, PHF2, PHF20, PHF21A, PHLDB2, PI4KA, PIGC, PIGP, PIGU, PIK3C2G, PITPNB, PITPNC1, PITX2, PKHD1L1, PKN2, PKNOX1, PKP4, PLA2G15, PLA2G2E, PLAC9, PLB1, PLCB1, PLCB4, PLCG2, PLCXD2, PLCXD3, PLEKHG1, PLEKHH1, PLLP, PLPP1, PLPPR4, PLXDC2, PLXNA2, PLXNC1, PMEPA1, PMFBP1, PNPLA1, POGLUT3, POLR2B, POMC, POTEB, POU6F2, PPARGC1B, PPFIBP1, PPIL1, PPIL6, PPP1R12C, PPP2R5A, PPP4R4, PPP6R3, PRCP, PRDM11, PRH1, PRIM2, PRKCA, PRKCB, PRKD1, PRKG1, PRKG2, PRKN, PRMT8, PRP4K, PRRC2C, PRSS38, PRUNE2, PSD3, PSKH2, PTBP2, PTK2, PTPDC1, PTPN14, PTPN3, PTPN5, PTPRD, PTPRG, PTPRJ, PTPRM, PTPRN2, PTPRT, PTPRZ1, PVALB, PXDNL, PYROXD2, RAB20, RAB22A, RAB2A, RAB39B, RAB3B, RAB5A, RAB6A, RABEP1, RABGAP1, RABGAP1L, RAD18, RAI14, RALA, RALBP1, RALGAPA1, RAMP3, RAP1GAP2, RAPGEF1, RARB, RASAL2, RASGRF2, RAX, RBFOX1, RBM12B, RBM19, RBM6, RBP5, RBPMS, RDH10, REEP3, RELN, REN, RERG, REV3L, RFC1, RFX3, RGL1, RGS17, RGS7, RGSL1, RHBDD1, RHOBTB3, RHOF, RIC1, RIDA, RIF1, RIMS3, RMC1, RNASE9, RND3, RNF114, RNF123, RNF130, RNF138, RNF150, RNF152, RNF182, RNF38, RNF44, RNF8, RNLS, ROBO1, ROCK2, ROR2, RORA, RPH3AL, RPL32, RPL34, RPS6, RPS6KA2, RPTOR, RSPO1, RSPO2, RSU1, RTN1, RTN4RL1, RTP1, RUNX1, RUSC2, RUSF1, RWDD4, RYR2, RYR3, S100A9, SACM1L, SAMD4A, SARDH, SASH1, SAXO1, SCAND1, SCD5, SCG3, SCGB1D4, SCGB3A2, SCGN, SCIN, SCN3B, SCN4B, SCOC, SCRIB, SCUBE2, SDK1, SEC16B, SEC24D, SELL, SEMA3A, SEMA5B, SEPTIN3, SEPTIN6, SEPTIN9, SERBP1, SERPINB13, SERPINB3, SERPINB4, SERPINB5, SERPINC1, SERPIND1, SERPINF1, SETBP1, SETD7, SEZ6L, SGCD, SGSM2, SH2D1B, SH2D4B, SH3BGRL2, SH3GL2, SH3GL3, SHANK2, SHB, SHISA2, SHOC1, SHROOM3, SI, SLC10A4, SLC12A8, SLC15A4, SLC17A1, SLC19A2, SLC22A14, SLC22A15, SLC22A16, SLC22A23, SLC23A2, SLC24A2, SLC24A3, SLC25A21, SLC25A28, SLC26A8, SLC27A6, SLC28A2, SLC28A3, SLC2A10, SLC35D3, SLC35F2, SLC35F3, SLC39A11, SLC39A8, SLC46A2, SLC5A11, SLC66A3, SLC6A1, SLC6A7, SLC7A13, SLC7A8, SLC7A9, SLC8A1, SLC9A2, SLC9A4, SLC9A9, SLC9D1, SLCO1C1, SLCO2A1, SLCO3A1, SLCO4C1, SLIT3, SLMAP, SMAD9, SMAP2, SMCO4, SMOC1, SMOC2, SMPD2, SMPDL3A, SMR3A, SMYD3, SNAP29, SNTB1, SNX25, SOCS2, SORBS1, SORBS2, SORCS2, SORCS3, SOX13, SOX30, SOX5, SOX6, SP100, SPAG16, SPARC, SPARCL1, SPATA17, SPECC1, SPG11, SPG7, SPOCK1, SPOCK3, SPRED1, SPRY2, SPTLC2, SREBF2, SRGAP1, SRGAP3, SRPK1, SSBP3, SSTR4, SSX2IP, ST18, ST6GALNAC3, ST6GALNAC5, ST8SIA5, STAB2, STAM, STAP1, STK10, STK32B, STK38L, STOML2, STOX1, STRBP, STRIP2, STUM, STX8, STXBP5, STXBP6, STYXL1, SUCLG2, SUCNR1, SUGCT, SULT4A1, SV2A, SV2C, SVIL, SYN2, SYN3, SYNE1, SYNE2, SYNJ2, SYT16, SYT2, SYTL3, TAAR8, TAB2, TAB3, TACC2, TACR1, TAF4, TAFA4, TAFA5, TAGLN2, TAMM41, TBC1D16, TBC1D22A, TBC1D32, TBPL2, TBX1, TBX4, TCERG1L, TCF12, TCF7, TDRP, TEAD1, TECTA, TECTB, TEK, TEKT1, TENM1, TEX9, TFAM, TFB2M, THAP12, THBS4, THEMIS, THRB, TIAM1, TICAM1, TIGD2, TIMM17A, TINAGL1, TLCD4, TLE1, TLL2, TLN2, TLR2, TM7SF3, TMA7, TMEM117, TMEM120A, TMEM128, TMEM130, TMEM132D, TMEM135, TMEM14A, TMEM266, TMEM268, TMEM40, TMEM41A, TMEM71, TMLHE, TMOD1, TMPRSS6, TMTC2, TNFRSF11B, TNFRSF19, TNKS, TNN, TNNI3K, TNPO3, TOP2B, TPRG1, TPT1, TRAF3, TRAPPC9, TRDN, TRHR, TRIM2, TRIM21, TRIM4, TRIM9, TRIO, TRPC4AP, TRPM3, TRPS1, TRPV3, TSHR, TSNARE1, TSPAN5, TSPAN6, TSPAN9, TSPYL6, TTBK1, TTC29, TTC3, TTC39B, TTC7A, TUB, TUBA8, TUBB1, TUSC3, TXK, UBAC2, UBASH3B, UBE2D1, UBE3B, UBE3C, UBL3, UBR2, UBXN10, UCMA, UGGT1, UGGT2, UGT2A1, UHRF2, UMPS, UNC45B, UNC5C, UNC79, UNG, UQCC1, USH1C, USH2A, VAMP3, VAV3, VAX2, VGLL2, VGLL4, VIT, VPS26C, VTCN1, VTI1A, VWA8, VWF, WARS2, WBP1L, WDR25, WDR49, WDR59, WDR64, WDR72, WHRN, WLS, WNT9B, WWOX, XKR4, XPNPEP1, XPO1, XYLB, XYLT1, YES1, ZAR1, ZBTB16, ZBTB20, ZBTB7C, ZDHHC17, ZDHHC6, ZEB2, ZFAT, ZFHX2, ZFHX3, ZFP64, ZFX, ZHX2, ZKSCAN2, ZMAT4, ZMIZ1, ZNF229, ZNF30, ZNF365, ZNF423, ZNF454, ZNF551, ZNF570, ZNF599, ZNF618, ZNF622, ZNF721, ZNF74, ZNF8, ZNF835, ZSCAN4, ZSWIM1, ZSWIM3
